Gene lists read by software from the paper's tables and supplementary files (Rummagene). Names were converted to human gene symbols, whatever the organism studied; row order is not kept.

Genes (994): AAAS AASS ABCA3 ABHD16A ABHD8 ABL1 ACAD11 ACADM ACOX1 ACTA2 ACYP1 ADAMTS6 ADCY3 ADCY6 ADGRG7 ADRB2 ADSL AGAP9 AGPAT3 AHCTF1 AHRR AIFM1 AJAP1 AKAP11 AKIP1 AKIRIN2 AKT2 ALDH4A1 ALG10 ALG3 AMMECR1 ANAPC11 ANAPC13 ANAPC15 ANKIB1 ANKRD27 ANKRD44 ANKRD46 ANXA2 ANXA4 AP2S1 AP3M2 AP4S1 APEX2 APH1B APLF ARHGAP29 ARHGAP8 ARHGEF16 ARL10 ARL6IP6 ARMC8 ARNT ARPC4-TTLL3 ASB13 ASB2 ATAD2B ATAD3A ATAD5 ATF2 ATF7IP2 ATG16L1 ATM ATN1 ATP1A1 ATP5F1A ATP5MC1 ATP6V1B2 ATRAID ATRX ATXN1 BAG1 BAX BBX BCAT2 BCL10 BCL2L12 BCL2L13 BCL2L15 BCL9 BEAN1 BEND3 BHMT BICC1 BLOC1S1 BLVRB BMP2K BMPR1A BMPR2 BORCS6 BPNT2 BRK1 BTBD6 BTG1 BUB1 C11orf24 C11orf98 C15orf40 C19orf33 C22orf39 C2orf15 CA12 CABLES1 CACFD1 CACYBP CADPS2 CALCOCO1 CALM1 CALM2 CAPN7 CAPRIN2 CARD6 CASC3 CAST CBR1 CBR3 CBS CC2D1B CCAR1 CCDC137 CCDC167 CCDC18 CCDC80 CCDC90B CCNDBP1 CCSER2 CCT6A CD320 CD82 CDC42EP1 CDC42SE2 CDH11 CDK12 CDKAL1 CDKN1A CDS1 CDYL CELF2 CENPN CENPO CENPS-CORT CEP57L1 CEP83 CERCAM CFAP119 CFAP410 CGN CHAMP1 CHCHD7 CHD4 CHST12 CHST15 CISD1 CLASP2 CLDN6 CLHC1 CMSS1 CMTM7 CNIH3 CNN3 CNOT3 CNOT9 CNPY2 COL4A1 COL4A4 COPB2 COPRS COPS5 COPS7A COX11 COX15 COX16 COX20 COX7A2 CPNE3 CPTP CREB3 CRPPA CRTC1 CRYAB CSNK1E CTC1 CTDSP1 CTSL CUL3 CWF19L1 CXCL2 CXCL8 CYBA CYBC1 CYFIP2 CYLD CYP2R1 CYRIA CZIB DAZAP2 DBF4 DBNDD1 DBT DCAF5 DCP1A DCP2 DCUN1D5 DDX23 DDX31 DDX3X DDX3Y DDX42 DDX51 DDX60L DEDD DENND4C DENND5B DERL2 DEXI DHCR24 DHRS4L2 DIP2C DKC1 DLST DMXL1 DNAJA2 DNAJA4 DNAJB2 DNAJC14 DNAJC15 DNAL1 DNALI1 DNLZ DOK3 DPCD DPP3 DPY19L1 DRC11 DYNC1I2 DYNC1LI1 DYNLL2 DYNLT2B DYRK3 ECM1 EDNRA EEF1A2 EFEMP2 EFNA4 EHHADH EHMT2 EIF2AK1 EIF2AK2 EIF2B1 EIF2B2 EIF3F EIF3G EIF3L EIF5 ELP1 EMP2 EMP3 ENPP2 EPB41L5 EPC1 ERCC3 ERMAP ERO1B ESCO2 ESF1 ETF1 ETNK1 EVI5 EXO5 EYA3 EZH1 F2RL1 FAAH2 FAF1 FAF2 FAM114A1 FAM135A FAM169A FAM174A FAM234A FAM50B FAM91A1 FANCE FANCL FARSA FARSB FBXL12 FBXO30 FBXO45 FBXW7 FCHSD1 FDFT1 FEM1B FERMT1 FGF12 FGFR1 FICD FIG4 FIGN FJX1 FKRP FMC1-LUC7L2 FN3K FOSL1 FOXE1 FRMD8 FSTL3 FTSJ1 FUCA2 FUT8 FYCO1 GABARAPL2 GAPDH GAREM1 GDPD5 GEM GEMIN5 GGA3 GGCX GIT1 GJC1 GLCCI1 GLE1 GM2A GMEB2 GMFB GNAI3 GOLGA8A GOLM1 GPD1L GRIA3 GRN GTF2B GTF2E1 GUSB GXYLT1 GYS1 H1-10 HARBI1 HAS3 HASPIN HAUS1 HDAC3 HDDC2 HDIP1 HERC5 HERPUD1 HFE HJURP HLA-A HMG20A HMGCR HNRNPL HNRNPM HOMEZ HOXC4 HOXD10 HPS6 HSDL1 HSDL2 HSPBAP1 HSPG2 IDS IFFO2 IFIT1 IFITM2 IFT38 IFT80 IGHMBP2 IGIP IKBKB IL12A IL17RB INO80B IPPK IQGAP3 ISCA1 ITGA5 ITGB6 ITGB7 ITSN1 JADE3 JARID2 JMJD8 JRKL KANSL1 KCNJ15 KCNK15 KCNK6 KCNMA1 KCNQ5 KCTD11 KCTD18 KHNYN KIF16B KIF22 KIF23 KIF2A KLF3 KLF5 KLHL13 KLHL17 KLHL21 KLHL24 KLHL25 KNL1 KSR1 L3HYPDH LARP1 LARP1B LASP1 LBR LIG1 LIMK1 LIN54 LLGL2 LMCD1 LRMDA LRP11 LRP12 LRP3 LRRC14 LRRC27 LSM10 LSM11 LYPLA1 LZTR1 MAD2L1 MAGED4 MAGEH1 MALL MAML1 MAN2A1 MAN2A2 MANBA MAP3K9 MAPRE3 MARCHF7 MAT2A MATN3 MCM3AP MED13L MEIS2 MEIS3 MELK METTL8 MFF MFN1 MFSD2A MGLL MIB1 MICAL2 MICU2 MITF MKRN2OS MLLT11 MLLT6 MMAB MMGT1 MMP24OS MOB3A MOCS1 MORN1 MOXD1 MPV17L2 MR1 MRFAP1L1 MRPL11 MRPL14 MRPL45 MRPS33 MSH3 MSI2 MST1R MT1F MTARC1 MTCL3 MTCP1 MTDH MTERF4 MTF1 MTFR2 MTG1 MTIF2 MTMR3 MTPAP MTURN MYH9 MYO18A NAV2 NBEA NBPF1 NBPF10 NCOA5 NCOR1 NCSTN NDE1 NDRG3 NDST2 NDUFA5 NDUFB11 NDUFB7 NDUFV1 NEDD8 NEK1 NET1 NFAT5 NFIA NFKB1 NHS NLRX1 NMT1 NMT2 NOCT NOD1 NOL3 NOP14 NPAS2 NPC2 NPIPA5 NR1H2 NRBP2 NSD3 NSMF NUCKS1 NUDT16L1 NUDT17 NUDT3 NUDT4 NUP188 NUP35 NUP37 NUP50 NUP85 NXNL2 OAT OGFOD2 ORAI1 OSBPL2 OSBPL6 OSGEP OTUD5 P4HA3 PABPC1L PACSIN3 PAFAH2 PALS1 PAOX PAQR5 PARD3 PARL PARN PAX2 PAX8 PBX2 PBX3 PCDHGA4 PCDHGB5 PCM1 PCSK4 PDCD2L PDE2A PDE5A PDK1 PDXDC1 PDXP PEA15 PEBP1 PER2 PEX10 PFDN2 PGBD1 PGBD5 PGLS PGM1 PHF13 PHLPP1 PHTF2 PHYKPL PIGZ PIK3R4 PILRB PIP5K1C PITPNM1 PJA2 PLA1A PLAU PLBD2 PLCL2 PLEC PLEKHA7 PLEKHG5 PLEKHN1 PLEKHO1 PLOD1 PLSCR1 PLSCR4 PNMA2 PODXL2 POFUT3 POFUT4 POGZ POLR1E POLR2J POLR3C POP4 PORCN PPFIA1 PPIL1 PPIL3 PPIP5K1 PPP1R12C PPP1R26 PPP1R37 PPP1R3D PPP4R1 PPP4R2 PPP5C PRDX4 PREB PRKAG1 PRKAR1A PRKAR2A PRKAR2B PRMT6 PRP4K PRPF38A PRR11 PRUNE2 PSG1 PSRC1 PTEN PTGES3 PTGES3L PTK2 PTP4A3 PTPMT1 PTPN12 PTPRB PTPRG PUM2 PXDN PXMP4 PXN QKI QNG1 QSER1 R3HDM1 RAB11FIP4 RAB13 RABGAP1 RABL2B RAD51 RALGAPB RALGDS RANBP10 RANBP17 RASGEF1B RB1CC1 RBM14 RBM27 RBM39 RBM45 RBM47 RBM48 RBM4B RCBTB1 REC8 RECQL REEP5 RELT RETSAT RFC3 RFC4 RFTN1 RFWD3 RGL2 RGS20 RGS5 RILP RIN3 RMDN3 RNASE4 RNF135 RNF167 RNF181 RNF19B RNF20 RNF26 RNF32 RNF43 RNF5 RNF8 RNLS RNPEPL1 ROGDI ROMO1 RPAP2 RPIA RPL19 RPL29 RPL36AL RPL4 RPL7L1 RPP30 RPS6KA1 RSF1 RSL24D1 RTKN RUSF1 RXYLT1 S100A16 SANBR SAR1A SARS1 SATB1 SATB2 SC5D SCAF1 SCAF11 SCHIP1 SCP2 SCYL2 SDF2 SDF2L1 SDHAF3 SENP3 SERPINA6 SERPINB1 SERPINB7 SERTAD1 SEZ6L2 SF3B4 SF3B5 SFXN1 SFXN4 SGO2 SH2B1 SH3RF2 SH3YL1 SHCBP1 SIM1 SIRAL1 SLC15A3 SLC22A15 SLC22A4 SLC2A13 SLC30A5 SLC33A1 SLC35F5 SLC35G2 SLC39A1 SLC39A13 SLC39A4 SLC41A1 SLC44A3 SLC48A1 SLC4A1AP SLC4A8 SLC67A1 SLC71A2 SLC9A1 SLC9D1 SMAP2 SMC2 SMC5 SMCO4 SMG7 SMIM10L1 SMIM20 SMIM3 SMPDL3A SNAP29 SNAPC4 SNRNP200 SNRPD3 SNX17 SNX6 SORT1 SOWAHC SP4 SPATA18 SPATA2 SPATA6L SPECC1 SPINT2 SPNS2 SPOUT1 SPTBN2 SRC SRD5A3 SREK1 SRSF1 SRSF11 SRSF2 SS18L2 SSBP1 ST3GAL5 STARD13 STIP1 STK17A STK25 STK36 STOML1 STRIP1 STX2 STXBP2 STXBP3 SUOX SUPT7L SYNGAP1 SYPL1 SYTL3 TACO1 TAF7 TAFA2 TARS2 TBC1D3D TBC1D3L TBC1D7 TBK1 TBPL1 TBX19 TBX2 TCEA2 TCF12 TDP2 TEKTIP1 TENM2 TEPSIN TESK1 TEX264 TGFB1I1 TGFB2 TGM1 THUMPD3 THY1 TIFA TIMM8A TLR1 TLR6 TM4SF18 TM7SF2 TMEM14B TMEM200A TMEM240 TMEM25 TMEM259 TMEM260 TMEM94 TMTC4 TMX2 TNFAIP1 TNFRSF10B TNFRSF10D TNFRSF6B TNIK TNPO3 TOMM7 TPM1 TPRG1L TPRKB TPT1 TRA2A TRAK2 TRAP1 TRAPPC2L TRAPPC9 TRIM3 TRIM5 TRIM56 TRIM68 TRMT13 TRPM8 TSEN2 TSLIG3B TSSK6 TTC23 TTC39B TTC39C TTC7B TTPAL TUBA1A TUBG2 TUSC3 TWF2 TWSG1 TXN TXNL1 TXNL4B TYW3 U2AF2 UAP1 UAP1L1 UBE2E2 UBE2L3 UBE2O UBE3D UBLCP1 UBTD1 UCHL3 UFC1 UFD1 UGT2B7 UQCRH USF1 USF3 USP15 USP32 USP33 VAMP2 VCF1 VCL VEGFB VGLL4 VNN1 VPS11 VPS72 VSIR WARS2 WDCP WDFY1 WDR4 WDR45B WDR73 WDR83 WDTC1 WIZ WRAP73 WWP2 WWTR1 XIAP XXYLT1 XYLB YIPF6 YTHDC2 YTHDF1 YWHAQ ZBTB18 ZBTB25 ZBTB34 ZBTB41 ZBTB5 ZC3H10 ZC3H7B ZC3HAV1 ZCCHC4 ZCCHC8 ZDBF2 ZDHHC1 ZDHHC3 ZFAND1 ZFP2 ZFP82 ZFPM1 ZNF10 ZNF117 ZNF143 ZNF185 ZNF200 ZNF227 ZNF274 ZNF277 ZNF282 ZNF283 ZNF300 ZNF316 ZNF350 ZNF385D ZNF420 ZNF428 ZNF44 ZNF503 ZNF562 ZNF585A ZNF608 ZNF628 ZNF667 ZNF696 ZNF703 ZNF746 ZNF747 ZNF766 ZNF776 ZNF785 ZNF793 ZNF814 ZNG1E ZNHIT1 ZRSR2 ZSCAN21 ZSWIM3 ZUP1 ZYG11B
Column: 12967_2024_5575_MOESM1_ESM.xlsx-NS-POD1-NS-POD1_DOWNREGULATED

Genes (1014): AAMP ABCA1 ABCA7 ABCC4 ABHD11 ABHD14A ABHD14B ABHD2 ACD ACSM5 ACTBL2 ADAM17 ADAMTS3 ADAMTSL3 ADGRF1 AGAP5 AGFG2 AGL AIFM2 AIP AK1 AKAP8L AKR1C2 ALDH1B1 ALDH6A1 ALKAL2 ALKBH6 ALPK3 ALYREF AMOT ANKMY2 ANKRD39 ANKRD42 ANKRD9 ANO10 ANP32E AP2A1 AP2B1 AP5B1 APBA3 APEH APH1A APLP2 APMAP APOL2 APPL2 AQP1 AQP11 AQR AREG ARGLU1 ARHGAP12 ARHGAP31 ARHGAP5 ARHGDIB ARL15 ARL3 ARLN ARMC1 ARMC10 ARMC9 ARMCX6 ARVCF ASAH2 ASAP2 ASCC2 ATG13 ATG2A ATG3 ATIC ATP11B ATP5F1B ATP5IF1 ATP5MC3 ATP6AP1 ATP6V0A1 ATP6V1H ATPAF1 AURKAIP1 AZIN2 B3GALNT2 B3GAT3 B4GALT4 BAG4 BBC3 BEND5 BEX2 BEX3 BIN1 BLVRA BMAL1 BNIP3 BOLA1 BORCS5 BRAT1 BRD3 BTN3A2 BUB1B BUD13 C12orf57 C19orf25 C1GALT1C1L C20orf96 C2CD2L C2CD5 C2orf76 C2orf92 C4orf36 C5orf34 C7orf25 C8orf76 CADM4 CALHM6 CAPN1 CAPN10 CARD8 CASP10 CBARP CBX3 CBX8 CCDC117 CCDC142 CCDC25 CCDC40 CCDC6 CCDC82 CCDC89 CCHCR1 CCN3 CCN6 CCNJ CCT4 CD47 CDADC1 CDC27 CDC37 CDC37L1 CDC73 CDCA2 CDH3 CDK11A CDK15 CDK2AP2 CDK4 CDK6 CDKN1C CDKN2AIP CEP104 CEP126 CEP290 CEP57 CEP85 CEP85L CERS5 CFAP263 CFAP96 CHAC1 CHD2 CHIC1 CHN1 CHST7 CHTF8 CIMAP3 CIRBP CLSTN1 CLTA CNNM2 CNOT6L CNTLN COA8 COG6 COL16A1 COPA COPG2 COTL1 COXFA4 COXFA4L3 CPE CPNE2 CREB1 CRIP2 CRLF1 CRMP1 CRYAA CSE1L CSNK1G1 CSTF1 CSTF2T CSTF3 CTAGE4 CTBP1 CTDSPL CTNS CTPS2 CTR9 CTTN CWF19L2 CXCL14 CYB561D1 CYB5B CYB5R5 CYREN CYTH2 DBNL DCAF4 DCBLD2 DCPH1 DCTN5 DDIT4 DDRGK1 DDX11 DDX39A DDX49 DDX52 DDX55 DDX6 DGCR2 DGKA DGKG DHFR2 DHTKD1 DHX33 DIAPH2 DIS3L2 DNAJB1 DNAJC5 DOCK2 DOCK8 DOK1 DOP1A DPH6 DPP4 DSE DSN1 DST DUSP22 DYNLRB1 DYNLT3 ECT2 EDEM2 EEF1AKMT1 EEF1E1 EEPD1 EFCAB13 EFCAB7 EIF4A2 EIF4EBP1 EIF5AL1 EIF5B ELOVL7 EMC10 EMC2 EMC4 ENDOD1 EPC2 EPHX2 ERCC2 ERCC4 ERGIC1 ERGIC2 ERGIC3 ERI2 ERMP1 ERV3-1 ERVMER34-1 ESYT3 ETAA1 ETV1 EWSR1 EXD2 EXOC1 EXTL3 F8A1 FAH FAM110B FAM120B FAM13A FAM220A FAM3A FAM76B FANCB FAR1 FASTKD1 FASTKD3 FASTKD4 FAT3 FBH1 FBXO4 FBXO46 FBXO9 FES FGD6 FGF5 FHL1 FILIP1L FKBP2 FKBP5 FKTN FLCN FLNC FMO4 FNTA FOXD1 FOXO1 FOXO4 FRA10AC1 FRMD4B FUNDC1 FUNDC2 FXYD5 FZD6 GABPB1 GABRB3 GAL3ST1 GALNT2 GALNT7 GAS2L1 GATA2 GATM GCAT GDI2 GDNF GDPD1 GEMIN4 GFM2 GGNBP2 GHITM GINM1 GKAP1 GLI4 GLMN GNPDA2 GOLGA8N GOLPH3 GON7 GPAM GPAT4 GPATCH4 GPATCH8 GPRIN1 GPSM2 GPX8 GRAMD1C GRIPAP1 GRPEL2 GSDMB GSPT2 GSTM2 GTF3C1 GTF3C6 GULP1 H3-3A H3C6 H6PD HCAR1 HCFC2 HDAC10 HDAC8 HDX HEBP2 HGSNAT HINT3 HIP1R HIVEP2 HLA-DQB1 HNRNPA1L3 HNRNPA2B1 HOXC11 HPRT1 HS6ST1 HSBP1L1 HSF2 HSF2BP HSP90AB1 HSPA12A HSPA13 HSPA5 HSPE1 HUS1 IBTK IER2 IFRD1 IFT172 IFT43 IGFBP3 IL10RB IL11RA IL4I1 ILDR2 ILF2 IMPA1 IMPA2 INAFM2 INO80C INTS1 INTS11 IPO11 IRX3 IST1 ITCH ITGB3BP ITGB8 JADE2 JAG2 JAM3 JMJD1C JMJD4 KATNB1 KBTBD7 KCNMB3 KCNS3 KCTD20 KCTD7 KDF1 KDM3A KHDRBS3 KIF11 KIF12 KIF15 KIF24 KLF10 KLHDC7A KLHL2 KLHL20 KLHL22 KMT2B KMT2D KMT5A KPNA4 KRCC1 KRI1 KRT18 KRT222 KRT34 LAMA5 LAMTOR5 LARP4 LARP4B LCMT2 LDHA LEMD2 LFNG LGALSL LIFR LIMD1 LIN37 LIN9 LINS1 LIPC LITAF LMO7 LNPEP LOC102724652 LPAR6 LPIN1 LRCH3 LRIG1 LRRC42 LRRC57 LRRC75B LRRCC1 LRRFIP1 LRRN1 LSM5 LTAP1 LURAP1L LYSMD4 LYST LZIC LZTS3 MAN2B2 MAP7D1 MAP7D2 MAPRE1 MARCHF8 MARCKSL1 MAZ MBTPS2 MCC MCM2 MCPH1 MEA1 MECP2 MED1 MED20 MED21 MED26 MERTK METTL21A METTL2B MEX3C MFN2 MGA MIF4GD MINDY2 MLST8 MMP14 MMS22L MOB1A MORC3 MPC2 MRPL3 MRPL33 MRPL35 MRPL36 MRPL41 MRPL9 MTA1 MTBP MYO19 MYPOP N4BP1 NAA10 NACA NAGK NAPG NAT10 NBPF11 NCF2 NCK1 NCKIPSD NCLN NCOA1 NDUFB4 NDUFB9 NDUFS1 NDUFS2 NEK10 NEK4 NEK9 NFE2L2 NFU1 NFYB NHEJ1 NHLRC1 NIPAL2 NIT1 NKTR NLE1 NLN NLRP1 NMI NMRAL1 NMU NOC3L NOSTRIN NPIPA9 NPIPB2 NPIPB3 NPNT NPPC NR2F2 NR6A1 NRF1 NRG1 NSL1 NSRP1 NT5C3B NUDCD2 NXT1 OCLN OSBPL1A OSTC OSTF1 P2RX4 P3H1 P3H4 P4HB PABIR2 PABPC3 PAF1 PAFAH1B1 PALLD PALM2AKAP2 PAN3 PAPSS2 PAXBP1 PAXX PBXIP1 PCBD1 PCDHGB4 PCDHGB6 PCED1B PDCD4 PDE6D PDE8A PDSS1 PEAR1 PELI3 PES1 PFKFB2 PGGHG PHC2 PHF20 PHTF1 PIBF1 PIGH PIGQ PIH1D1 PIK3IP1 PIK3R2 PITRM1 PKD1 PKP4 PLEK2 PLEKHA5 PLEKHG2 PLEKHH2 PLPP1 PLPP4 PLPP7 PLS3 PLTP PLXNA2 PML PMM2 POLD1 POLE POLG POLR1C POMP POMZP3 POU3F3 PPARGC1A PPCS PPIA PPIB PPP1R12B PPP1R13B PPP1R1C PPP1R3G PPP2R3A PPP3CC PPP6R1 PRADC1 PRC1 PRDX6 PRICKLE3 PRKAA2 PRKACA PRKCH PRKD3 PRPF3 PRPF8 PRR5-ARHGAP8 PRRG2 PSENEN PSKH1 PSMA6 PSMA7 PSMC3IP PSMD13 PSME2 PSME3IP1 PSMG1 PTGER4 PTPN18 PTPN4 PTPRM PUF60 PUM1 PUM3 PUS7 PUS7L PWWP2B PXMP2 PYCR3 QPRT R3HDM4 RAB11FIP1 RAB11FIP3 RAB20 RAB2A RAB38 RAB5A RABAC1 RABGEF1 RACK1 RAD1 RAF1 RALGPS2 RAP2C RARG RASA2 RASAL1 RASGRP1 RASSF2 RASSF8 RAVER1 RBBP5 RBBP6 RBBP7 RBBP8 RBMS3 RBP1 RBPMS RCHY1 RECK REEP3 RELL1 REPS1 REV3L RGN RGP1 RGS17 RGS19 RHBDL2 RHOB RHOBTB2 RHOF RHPN1 RIN1 RIOK2 RIOK3 RNASEL RNASET2 RNF10 RNF128 RNF146 RPA2 RPF1 RPL11 RPL13A RPL23A RPL34 RPL36 RPS12 RPTOR RRAS RRAS2 RRN3 RRP8 RSKR RSRC1 RTCA RTL8B RTN3 RUFY3 RUSC1 RWDD2B RXRB SALL1 SALL2 SAMM50 SAP18 SAPCD2 SARNP SASH1 SCFD2 SCRN3 SDC2 SDHAF1 SDHAF4 SEC24C SEC31B SEMA5A SEMA7A SENP2 SEPTIN7 SEPTIN8 SERPINE2 SERPINI1 SF3A3 SF3B2 SFI1 SFT2D1 SGK2 SGTB SH2D4A SH3BP5L SHANK3 SIDT2 SIKE1 SIPA1L1 SIRT2 SLC10A3 SLC16A3 SLC20A1 SLC25A1 SLC25A27 SLC26A11 SLC26A2 SLC26A6 SLC2A3 SLC36A4 SLC4A2 SLC5A3 SLCO4C1 SMAD5 SMARCD3 SMIM19 SMIM26 SMURF2 SNAP23 SNAPC3 SNRPE SNX1 SORBS3 SOX9 SP110 SPEG SPESP1 SPHK1 SPIN3 SPRY2 SRGAP2 SRI SRPX2 SRR SRRM2 SRSF8 SSBP3 SSR1 SSU72 ST6GALNAC4 STAM2 STARD9 STK11IP STK32C STK38 STMP1 STON2 STPG1 STRADA STRN4 STYX SUMO1 SUV39H2 SVIP SYBU SYT11 SYT15 TAF4 TAPBP TBC1D25 TBC1D3 TCEANC2 TCF20 TCF4 TCF7L2 TCFL5 TDRD3 TFDP2 TFPI THAP10 THAP12 THAP2 THOC6 THRA TIA1 TICRR TLCD1 TLCD5 TLK1 TLN2 TLR4 TMED1 TMED5 TMEM11 TMEM128 TMEM134 TMEM138 TMEM147 TMEM170A TMEM177 TMEM18 TMEM187 TMEM198 TMEM208 TMEM217 TMEM230 TNFAIP3 TNFRSF1A TNFRSF25 TOM1L2 TOP2B TP53I3 TPCN2 TPGS1 TPGS2 TPM4 TRAF1 TRAF7 TRIM39 TRIM65 TRIM66 TRMT10C TRMT44 TRUB1 TSACC TSEN54 TSLIG3A TSLIG3C TSNARE1 TSPAN1 TSPAN15 TSPAN3 TSPAN5 TSR1 TTC27 TTC28 TTC4 TTC7A TTC9 TTLL4 TVP23C-CDRT4 U2AF1 U2SURP UBB UBFD1 UBP1 UBQLN2 UBR3 UBXN2B UBXN7 UBXN8 UCN2 UEVLD UGDH UNK UQCC6 UQCR11 USP27X USP5 USPL1 UTP3 UTRN VAMP5 VANGL1 VDR VPS37B VPS37D VPS4B VSTM4 VXN WDFY2 WDR1 WDR17 WDR18 WDR5B WDR72 WDR82 WIPF2 WNT3 WTIP XKR6 XRN1 XRRA1 YIF1A YIPF4 YTHDF2 YTHDF3 ZBED11 ZBED6 ZBTB10 ZBTB35 ZBTB39 ZBTB49 ZBTB8A ZC3H11A ZC3H12A ZC3H12C ZC3H18 ZDHHC5 ZFP69 ZGRF1 ZHX3 ZMIZ2 ZMYND8 ZNF174 ZNF189 ZNF212 ZNF226 ZNF23 ZNF232 ZNF251 ZNF273 ZNF280D ZNF292 ZNF320 ZNF33A ZNF33B ZNF367 ZNF37A ZNF391 ZNF397 ZNF414 ZNF418 ZNF440 ZNF480 ZNF496 ZNF510 ZNF513 ZNF569 ZNF57 ZNF584 ZNF622 ZNF624 ZNF627 ZNF671 ZNF672 ZNF684 ZNF691 ZNF710 ZNF75A ZNF770 ZNF83 ZNF841 ZNF845 ZNF879 ZRANB1 ZSCAN23 ZSCAN32 ZSCAN9
Column: 12967_2024_5575_MOESM1_ESM.xlsx-NS-POD1-NS-POD1_UPREGULATED

Genes (999): A1BG ABCB8 ABCC6 ABHD5 ABL2 ABLIM1 ABTB2 ACAA2 ACBD7 ACTA2 ACTG1 ACVR2A ADD3 ADH5 ADM5 ADPRH ADPRS ADRA1B ADRB2 AGER AGPAT2 AK2 AK6 AKAP12 AKAP9 AKR1E2 ALDOC ALG1 ALG13 ALG6 ALG8 ALKBH5 ALKBH7 ALOXE3 ALPK3 AMER1 ANAPC5 ANKRD13B ANKRD17 ANKRD23 ANKRD42 ANKRD44 ANO2 ANP32A ANXA1 ANXA8 AP1AR AP1S3 AP3M2 APBA3 APIP APOL6 APPL1 ARF5 ARHGAP17 ARHGAP21 ARHGAP27 ARHGAP33 ARHGAP5 ARHGEF9 ARMC2 ARPC2 ASIC1 ATF4 ATF7-NPFF ATF7IP ATG4B ATIC ATP5F1E ATP6V1E1 ATP8B3 ATRAID ATXN2L ATXN7 ATXN7L3 B3GAT3 B4GALNT2 BATF2 BBS5 BCAM BCAR1 BCAT1 BCDIN3D BCL2L2 BFAR BIN1 BIRC6 BLNK BPNT1 BRAP BRI3BP BTBD2 BTBD3 BTBD7 BTBD9 C17orf75 C1D C1RL C1orf54 C3 C6orf132 C6orf141 C6orf52 C7orf25 CA5B CALHM2 CAMKK2 CAPRIN2 CAPZA1 CARD19 CARMIL1 CASP8 CAST CBR4 CCDC14 CCDC167 CCDC191 CCHCR1 CCNB2 CCNG2 CCNO CCNQ CCT5 CD151 CD164 CD47 CDC37 CDCA3 CDH1 CDK2AP1 CDT1 CEP131 CEP15 CEP152 CEP295 CEP43 CEP76 CES4A CFAP298-TCP10L CFAP410 CFAP91 CFB CHCHD2 CHMP7 CHST2 CIAO2B CILK1 CLIP2 CLK1 CLPTM1L CLSTN3 CMTR2 CNDP2 CNOT12 CNOT2 CNTNAP2 COA7 COG6 COG7 COL17A1 COLGALT1 COMMD3-BMI1 COQ8B COXFA4L3 CPA6 CRADD CREB3L2 CRIP1 CRLF3 CSNK1G1 CSTB CTF1 CUL2 CUZD1 CYB5R1 CYC1 CYP20A1 CYP2J2 CYP2R1 CYP4V2 DAG1 DAGLA DARS1 DBNDD2 DCAF16 DCDC2 DCUN1D2 DCUN1D3 DDAH1 DDX18 DDX41 DELE1 DEPDC1 DFFB DGKH DHDDS DHFR2 DHX38 DKK3 DLAT DNAJA4 DNAJB11 DNALI1 DOP1A DPH2 DPH7 DPY19L1 DPY19L2 DPYSL4 DR1 DUSP10 EAF1 EBPL EEF1AKMT2 EGLN1 EHF EIF1AX EIF2S1 EIF3E EIF3M EIF4G2 EIF5AL1 ELAPOR2 ELF4 ELL2 ELMOD2 ELOA EMC3 EMC7 EMP1 ENDOD1 ENGASE ENO3 ENTPD3 EPB41L5 EPC2 EPHA1 EPHB1 EPS8L2 EPSTI1 ERAP2 ESPL1 ESYT2 ETFA ETFB ETNK2 EVA1A EXOC6B EXOSC3 EXOSC4 EXOSC9 EXTL3 FAAP24 FADS1 FADS2 FAM110C FAM111A FAM13A FAM168A FAM174C FAM221A FANCB FASTKD3 FAT3 FBXO36 FBXO8 FBXW5 FERMT2 FGB FGFR1 FH FHIP2A FHIP2B FHL2 FKTN FNDC4 FNIP2 FOLR1 FOXO3B FPGS FRMD8 FRS2 FUCA2 FUT3 FUT4 FXYD5 GABARAP GALM GALNT10 GCNT1 GDI2 GDPGP1 GGA1 GK GLIPR2 GLO1 GLOD4 GLS GNL3L GNPDA1 GOLPH3 GORAB GPD1L GPHN GPR108 GPRASP3 GPRC5A GPS1 GRB2 GRK5 GRPEL2 GRSF1 GSAP GSK3A GSTO2 GSTP1 GTF2IRD2 GTF2IRD2B GUCY1B1 GUF1 GYPC H2AC6 HADHB HARBI1 HAUS5 HAUS6 HDGFL3 HEATR6 HIF1AN HK1 HNRNPUL1 HOXC6 HOXD10 HPS4 HSD3B7 HSPBAP1 HYI IAH1 ID2 IDNK IER3 IFI16 IFIT1 IFITM3 IFRD1 IFT20 IFT74 IFTAP IGHMBP2 IKBIP IKZF5 IL7R ILRUN IMMP1L IMMP2L IMMT INA INF2 INPP5E INTS1 IPMK IPO11 IRF1 IRX1 IVD JAM3 JPH1 JPT1 KANK1 KAT8 KAZN KBTBD2 KBTBD3 KCNJ8 KCTD15 KCTD9 KDELR3 KDM6A KEAP1 KIAA0586 KIAA2013 KIF11 KIF14 KIF18A KIF22 KIF2A KIFC1 KIZ KLF11 KLHL22 KLHL28 KLK6 KLK8 KNOP1 KPNA6 KRTAP2-3 KRTCAP2 LAMC2 LARGE1 LBR LDHA LIN54 LINS1 LMAN1 LMAN2 LMBR1 LMBRD1 LMNTD2 LNX2 LPAR6 LPGAT1 LPP LRP1 LRP3 LRP4 LRR1 LRRC37B LRRC40 LSG1 LUC7L2 LYN LYPD6 LYSET LYSMD3 LYST LZTS1 M1AP MAD1L1 MAD2L2 MAL2 MAN1B1 MANF MANSC1 MAP4 MAPK8IP1 MARCHF1 MARK3 MARS2 MAST3 MATCAP2 MATN2 MBOAT1 MBTPS1 MCCC1 MCF2L MDH1 MECP2 MECR MED26 MEIOB METTL16 METTL4 METTL9 MFF MICAL1 MICAL3 MID1 MIGA1 MKNK1 MKS1 MOAP1 MORC3 MORF4L1 MPC2 MPG MPLKIP MPPE1 MRM2 MRPL32 MRPL4 MRPS2 MRPS35 MRS2 MSL1 MSRA MTA3 MTERF3 MTMR6 MTRES1 MTX2 MTX3 MUC1 MUC20 MUTYH MYH9 MYO5C MYO9B NAA15 NAA80 NAAA NADK2 NAF1 NAPRT NBPF26 NCBP2 NCEH1 NCOA6 NCOR2 NDST2 NDUFA12 NDUFA8 NDUFAF3 NDUFS6 NDUFV2 NECAP2 NEIL2 NEK3 NELFA NELFE NEMF NFATC3 NFYB NFYC NIP7 NIPSNAP1 NKAP NLK NMB NME5 NOLC1 NOP56 NPIPA9 NPRL2 NRBP2 NSD2 NTF3 NTF4 NTM NTN4 NUCB1 NUDCD2 NUP210 NUP35 NUP93 NUPR1 NXN OAF OGFOD3 OPA3 ORMDL2 OSGEP P3H2 PABPC1L PAFAH1B3 PAICS PANK3 PAPOLA PAQR3 PARP10 PATZ1 PAXBP1 PAXX PBX4 PCED1A PCED1B PCNX2 PDCL3 PDE6B PDE7A PDF PDGFD PDHA1 PDIA3 PDLIM2 PDLIM7 PELI3 PELP1 PER3 PET100 PGBD2 PGCKA1 PGK1 PGM5 PHC3 PHKA1 PHLDA3 PHLPP1 PHYH PICK1 PIGN PIK3C2A PIK3CA PILRB PIMREG PINLYP PIP4P1 PIP4P2 PITHD1 PITPNM1 PITRM1 PKMYT1 PKN3 PLA2G6 PLCE1 PLCXD3 PLD6 PLEK2 PLP2 PLS1 PLXNA3 PLXNB3 PNPLA6 PNPO POC1A POFUT4 POLE3 POLK POLR1B POLR2D POLR2E POLR2G POLR3G POLR3K POM121 POM121C PPAN PPIC PPM1F PPP1CC PPP1R13B PPP1R7 PPP2R5E PPP5C PPWD1 PRDX6 PRELID3A PRICKLE3 PRKAB1 PRKCA PRKCQ PRMT2 PRPF6 PRR14 PRR4 PRR5-ARHGAP8 PRSS8 PSEN2 PSMB1 PSME1 PSPH PSTK PTCD3 PTPN11 PURB PUS1 PXDC1 QPCTL RAB11B RAB15 RAB1A RAB23 RAB27A RAB33B RAB4A RAB5B RAB5C RAF1 RALGAPA1 RALGAPA2 RANBP2 RAPGEF1 RASA2 RASGRF2 RASSF3 RBFA RBM12 RBM43 RBM7 RBP1 RELL1 RELL2 RFC2 RFX2 RFX3 RGS3 RHBDD2 RHOG RIC8B RILP RIPPLY3 RMND1 RND3 RNF113A RNF144A RNF166 RNF20 RNF207 RNF223 RNLS ROCK2 RP2 RPL10 RPL10A RPL14 RPL21 RPL23 RPL29 RPL36A RPL9 RPLP2 RPN2 RPP21 RPS27A RPS5 RPS6KA6 RPUSD2 RRP7A RSL24D1 RTCA RTF2 RTL8B RTN4 RWDD3 RWDD4 RXRB S100A13 S100A2 S1PR1 S1PR3 SAA1 SACK1D SATB2 SCNM1 SDCCAG8 SDHAF3 SDHAF4 SEC24B SEC61G SEL1L3 SELENOF SEMA3B SEMA3E SEMA3F SEPTIN7 SERINC5 SERTAD3 SESN2 SET SETDB1 SF3A2 SH3GL1 SIK2 SLC19A1 SLC22A15 SLC23A2 SLC25A11 SLC25A19 SLC25A5 SLC26A11 SLC35A1 SLC35A2 SLC35G1 SLC38A1 SLC38A2 SLC41A2 SLC43A2 SLC4A1AP SLC60A2 SLFN11 SLPI SMARCA2 SMARCAD1 SMARCD1 SMC3 SMC4 SMCR8 SMIM11 SMYD2 SMYD4 SNRK SNRNP27 SNRNP48 SNRPD2 SNTB1 SNX9 SP140L SP4 SPATS2 SPICE1 SPIN3 SPNS3 SPTLC1 SRBD1 SRP19 SRPK1 SSH1 ST3GAL4 ST6GALNAC2 STARD8 STAT1 STAT6 STAU2 STK33 STK35 STK36 STK38 STX18 STX5 STX6 STXBP5 SUPV3L1 SUV39H1 SVIP SYCE1L SYMPK SYNE4 TADA2B TAF1A TAF1C TAF1D TAF8 TAGLN3 TANC2 TARS3 TATDN3 TBC1D10A TBC1D5 TBK1 TBL2 TCERG1 TCFL5 TCTN2 TDG TEC TEF TFAM TFAP2A TFCP2 TFPI2 TGFBR3L THAP4 THEMIS2 THRA THUMPD2 THYN1 TIMM10B TIMM50 TIPE1 TLE3 TLR3 TM4SF4 TM9SF1 TMA7 TMED9 TMEM132A TMEM141 TMEM143 TMEM161A TMEM179B TMEM186 TMEM191B TMEM209 TMEM230 TMEM41A TMEM54 TMEM63B TMSB15A TNFRSF19 TNFSF10 TNFSF15 TNFSF18 TNRC6A TOB2 TOP1MT TOP3B TOPORS TP53RK TPI1 TRAF3IP2 TRAM1L1 TRANK1 TRIM23 TRIM62 TRMT1 TRMT9B TRNAU1AP TRPM7 TSPAN4 TSPYL5 TTBK2 TTC17 TTC21B TTC29 TTC32 TTC7B TTLL4 TUBG2 TUSC1 TVP23C TXNL4B TYK2 TYSND1 UBA7 UBAP2 UBAP2L UBQLN1 UBR2 UBR7 UBTF UFD1 UFSP1 UGT1A6 UGT2B7 ULK1 UQCRB UQCRC1 URM1 USF3 USP1 USP11 USP35 VAV1 VEGFA VGLL1 VKORC1 VMA22 VNN2 VPS26A VPS36 VPS41 VPS50 VSIG1 VTCN1 VWA1 WASF2 WDHD1 WDR36 WDR48 WDR73 WDR81 WDR89 WDR90 WNT5A WRAP73 YARS2 YBX1 YEATS4 YIPF3 YKT6 ZBED2 ZBTB34 ZBTB40 ZBTB41 ZC2HC1C ZC3H13 ZC3H6 ZDHHC2 ZFP41 ZKSCAN2 ZMYND11 ZNF140 ZNF146 ZNF154 ZNF174 ZNF2 ZNF26 ZNF267 ZNF316 ZNF317 ZNF335 ZNF34 ZNF391 ZNF394 ZNF397 ZNF418 ZNF425 ZNF438 ZNF470 ZNF473 ZNF547 ZNF565 ZNF568 ZNF577 ZNF578 ZNF582 ZNF585A ZNF595 ZNF596 ZNF606 ZNF619 ZNF662 ZNF670 ZNF682 ZNF69 ZNF721 ZNF772 ZNF773 ZNF774 ZNF777 ZNF783 ZNF789 ZNF814 ZNF816-ZNF321P ZNF83 ZRANB2 ZUP1 ZXDA ZYG11A ZYX
Column: 12967_2024_5575_MOESM1_ESM.xlsx-NS-POD2-NS-POD2_DOWNREGULATED

Genes (1074): AAK1 AAMP AARS1 AASDH ABCA3 ABCF2 ABHD15 ABHD17C ABHD2 ACADSB ACER2 ACTN4 ACTR1A ADCY7 ADCY9 ADGRA3 ADHFE1 ADIPOR1 ADK ADPGK AGK AIG1 AKAP17A AKR1A1 AKR1C2 ALDH3B1 ANAPC11 ANKAR ANKRA2 ANKRD36B ANKRD39 ANKRD54 ANOS1 AP2S1 AP3S1 AP5B1 AP5M1 APBB2 APEX1 APMAP APOM ARFGAP2 ARFIP2 ARHGAP26 ARHGAP31 ARHGAP8 ARHGDIB ARIH2 ARL1 ARL17A ARL5B ARMCX6 ARPC1B ARSG ASH2L ASNS ASPHD1 ASRGL1 ASS1 ATAD3A ATAD3C ATL2 ATP5F1A ATP5F1B ATP5IF1 ATP5ME ATP5MK ATP5PB ATP9A ATR AZI2 B3GALT6 B3GNT2 B3GNT3 B3GNT7 BABAM1 BACH1 BAG1 BAIAP2L2 BAZ1B BCAS3 BCAT2 BCL2A1 BCL2L13 BCL9 BCO1 BDP1 BEGAIN BET1L BEX2 BORCS8-MEF2B BRD3 BSCL2 BST1 BTN3A1 BTRC BYSL C15orf61 C16orf95 C18orf21 C19orf33 C1orf174 C1orf216 C1orf56 C1orf74 C20orf96 C2orf68 C4orf36 C5orf15 C8orf88 CA3 CAMK1D CAMK2G CAPS CAPZA2 CAPZB CARD8 CASP1 CASP3 CASZ1 CAT CBX7 CCDC12 CCDC134 CCDC142 CCDC15 CCDC80 CCNB1 CCS CCSAP CCT3 CCT6B CCZ1 CD40 CD58 CDC14A CDC16 CDC23 CDC25A CDC34 CDC40 CDC42BPA CDC42BPG CDC42EP4 CDHR1 CDK14 CDK15 CDK16 CDK17 CDK3 CDS1 CEMIP2 CENPF CENPV CENPX CEP135 CEP164 CHCHD1 CHCHD5 CHD3 CHD7 CHD9 CHIC2 CHMP1A CHMP2A CHRAC1 CIAO3 CKB CKMT1A CLASP1 CLCN3 CLCN4 CLDN1 CLDN4 CLIC3 CLIC6 CLOCK CLTB CMIP CNKSR3 CNN3 CNNM2 CNOT6L COA4 COA8 COG3 COMMD9 COPB1 COPB2 COPS3 COPZ1 COX15 COX16 COX6A1 COX7A2L CPAP CPM CPNE8 CRCP CREB3L4 CREBBP CREBL2 CRISPLD2 CRLF1 CROCC CRYL1 CSE1L CSGALNACT2 CSTF1 CTDSPL CTSC CTSS CWC27 CYB5D2 CYB5R2 CYP4F11 DAAM1 DAZAP1 DCTN3 DDOST DDRGK1 DDT DDX21 DEF6 DENND3 DENND4B DENR DEPDC5 DGAT1 DGKI DHRS12 DHRS3 DHX15 DHX9 DMC1 DNAJC16 DNAJC24 DNMBP DPY30 DRG2 DSP DTD1 DTX2 DUS4L DUSP11 DYNLRB1 DZIP1 DZIP3 E4F1 EDF1 EDN2 EEF1B2 EEF2K EFHB EFNB1 EHMT2 EIF2A EIF2B4 EIF2S3B EIF3G EIF3H EIF4ENIF1 EIF4G1 ELAC1 ELMOD3 ELOF1 ELP5 EMC8 EME2 ENAH ENTPD5 EPHX3 EPS15L1 EPS8L1 ERCC3 ERLIN2 ERO1A ETV5 ETV7 EXO5 EXOSC10 EXOSC6 F11R F12 FADD FAF2 FAM120B FAM161A FAM187A FAM220A FAM32A FAM53C FAM76A FAR1 FARP1 FASTKD5 FAT1 FBN1 FBRSL1 FBXL18 FBXO4 FBXO7 FBXW10B FBXW2 FCRLB FDFT1 FGD6 FGFRL1 FGGY FIGN FIP1L1 FKBP14 FKBP2 FKBPL FLNC FLYWCH1 FMR1 FNBP4 FNDC3B FOS FOXQ1 FRMPD3 FTL FUBP1 FZD3 FZD8 G0S2 G3BP1 G6PD GADD45A GAK GALC GALNT1 GALNT2 GALNT3 GAR1 GARNL3 GATA3 GFM2 GFOD1 GFPT1 GGNBP2 GIPC1 GLYATL1 GNAI2 GNB2 GNB5 GNPAT GNS GOLGA6L4 GOLGA8A GORASP2 GOSR2 GPI GPR135 GPX4 GRAMD2B GSK3B GSS GSTO1 GTF2H2 GTPBP3 GULP1 H1-0 HAAO HACL2 HAUS1 HCCS HEATR1 HEATR5A HELZ HEMK2 HERC6 HGS HLA-C HMGCL HOXA4 HOXC9 HP1BP3 HSCB HSDL1 HSPA9 HSPB2 HTD2 IARS2 ICA1L ICE1 ID3 ID4 IDH2 IER5L IFI27 IFI27L2 IFI44 IFITM1 IFRD2 IFT140 IFT25 IFT27 IFT54 IFT70A IFT88 IGFBP3 IGSF8 IL17D IL18R1 IL1RAP ILDR1 IMPDH1 INCA1 INPP4A INSIG1 INTS10 INTS12 IPO5 IQANK1 IQCK IRAK2 IRF2BPL ISG20L2 ISY1 ITPR3 JAG2 JARID2 JCAD JUN JUP KATNAL1 KBTBD4 KCNAB2 KCNC4 KCNK3 KCTD13 KCTD17 KGD4 KIAA1217 KIAA1586 KIAA1958 KICS2 KIF15 KIF21A KIFBP KITLG KLHL25 KLHL7 KMO KMT5A KPNA2 KPNB1 KRABD3 KRABD4 KYAT1 LAMA5 LAMP2 LARP1B LCN2 LDAH LEO1 LIG3 LIN7B LIPT1 LMBRD2 LNPK LONRF1 LPXN LRATD2 LRIG2 LRRC8C LRRFIP2 LRRK1 LTAP1 LUC7L3 MACO1 MAFF MAGI1 MAIP1 MAK16 MAP2K3 MAP2K4 MAP3K9 MAPRE3 MARVELD1 MATCAP1 MB21D2 MBNL2 MBTPS2 MCEE MCFD2 MCPH1 MDC1 MED13 MED15 MED18 MED21 MEIS2 METTL27 MGST2 MICA MIER1 MINDY2 MINPP1 MIPEP MISP3 MMADHC MMD MMS22L MOB3C MOSPD2 MRM3 MRPL11 MRPL16 MRPL21 MRPL34 MRPL41 MRPL53 MRPS10 MRPS14 MRPS15 MRPS34 MRPS6 MTAP MTERF1 MTG2 MTHFD2L MTNAP1 MTR MTUS1 MTX1 MVP MXI1 MYCL MYH10 MYL9 MYO10 MYOZ3 NAA16 NABP2 NADSYN1 NAGS NANS NAP1L1 NAPG NBPF14 NCALD NCAPG NCBP2AS2 NCS1 NDC80 NDUFA10 NDUFA6 NDUFA7 NDUFB3 NDUFB9 NDUFC2-KCTD14 NDUFS8 NECAB3 NECTIN4 NEFM NELFB NFKBIA NFKBIZ NHLRC2 NIBAN2 NIPBL NIT2 NME6 NOC4L NOG NOP58 NOTCH2NLA NPC2 NPIPB4 NQO2 NR1H2 NR2F1 NSD1 NSMCE1 NSMF NSUN6 NTPCR NUDT13 NUDT19 NUDT7 NUMB NUP107 NUP54 NUP98 NXNL2 OCIAD2 OCLN ODAD2 ODC1 OGA OGDHL OGT OLA1 OMA1 OPA1 ORMDL1 OSBP OSBP2 OSBPL11 OSBPL5 OSBPL6 OSBPL8 OSCP1 OSR2 OTUD1 OTULINL OXCT2 PAFAH1B1 PAK4 PAK6 PAQR8 PARL PCDH7 PCGF2 PCTP PCYT2 PDCD1LG2 PDCD5 PDE11A PDE8A PDLIM5 PDZD2 PECR PEG10 PELO PGM2L1 PHAX PHF12 PHF14 PHTF2 PIGBOS1 PIGQ PIP4K2B PJA1 PKIA PKIB PLA2G2F PLAC9 PLCB3 PLCL2 PLEC PLEKHA4 PLEKHB1 PLEKHO2 PLIN2 PLPP4 PLXNB1 PMEL PMF1 POC1B POFUT1 POGK POLD3 POLD4 POLDIP2 POLM POLR2A POLR3C POMP PORCN POU2F2 PPDPF PPIB PPIG PPOX PPP1R12C PPP1R18 PPP1R2 PPP1R3C PQBP1 PRIM2 PRKAG1 PRKD2 PRMT6 PROS1 PRPF18 PRPF40B PRXL2B PSENEN PSMD5 PSMG2 PTGES2 PTGFR PTPN1 PTPN12 PTPN2 PTPRG PTPRJ PTPRU PUF60 PWP2 PXMP4 PYCR3 PYGB PYROXD2 QDPR QTMAN QTRT1 R3HDM4 RAB10 RAB13 RAB22A RABAC1 RABIF RABL2B RACGAP1 RAD52 RAD54L RAD54L2 RAI1 RAMACL RAMP1 RAPGEF6 RASA3 RASSF2 RB1CC1 RBBP7 RBBP8 RBM15 RBM25 RBM3 RBM47 RBM5 RBPMS RCOR1 RELT REP15 RETSAT RFC4 RGMB RGPD6 RHEBL1 RHOD RIOX1 RIPK2 RITA1 RMI2 RMP64 RNASEH2A RNF128 RNF180 RNF185 RNF214 RNF217 RNF24 RPIA RPL31 RPL35A RPLP0 RPP38 RPS10-NUDT3 RPS12 RPS17 RPS18 RPS26 RPS27 RPS3 RPS6KA3 RPS6KC1 RPS8 RRS1 RSU1 RUSF1 S100A3 S100A5 SAAL1 SAMD4A SARS1 SCAMP4 SCAND3 SCARA3 SCO1 SCPEP1 SCRIB SCYL1 SEC14L1 SEC14L6 SEC24C SELENBP1 SENP2 SEPHS1 SERAC1 SERPINB9 SERPINF1 SETD4 SETD6 SETD7 SF3B4 SF3B6 SFXN4 SGK1 SGSH SGTB SH3YL1 SHCBP1 SHISA2 SHISA4 SIAE SIAH1 SIM2 SIRT1 SIVA1 SLAIN2 SLC10A3 SLC12A7 SLC15A1 SLC15A3 SLC25A15 SLC25A30 SLC25A53 SLC30A4 SLC35B3 SLC39A8 SLC41A1 SLC5A6 SLC67A1 SLC6A13 SLC7A2 SLC7A6OS SLCO4C1 SLFN12 SLMAP SLX4 SMAGP SMAP1 SMARCAL1 SMC1A SMG8 SMIM43 SNAI2 SNIP1 SNRNP40 SNRPA1 SNU13 SNX4 SOCS4 SORBS1 SORBS2 SOX4 SPAG9 SPATC1L SPINT2 SPON1 SPRTN SPRY1 SRP14 SS18L2 ST3GAL2 STAM STARD3 STARD9 STIL STK17B STRADA STRADB STUB1 STX1A STX2 STX4 STX8 STXBP2 SUCLA2 SUGT1 SULT1A4 SUMF2 SUMO1 SUSD1 SWI5 SYNE1 SYNGR2 SYT12 SYT15 SYTL3 SZT2 TACC2 TAF4 TAF5L TAF6 TAP1 TARBP1 TATDN2 TBCEL TBL1X TBXAS1 TCAF1 TCF4 TCF7L2 TCHP TCTN1 TDP2 TDRD7 TDRD9 TEDC2 TEKTIP1 TFPT THADA THAP12 THBD THTPA THUMPD1 THUMPD3 TIAM1 TIAM2 TIMM17A TIRAP TJP2 TLCD1 TLE4 TM2D1 TMCO6 TMEM106C TMEM123 TMEM14C TMEM260 TMEM263 TMEM39A TMEM65 TMEM67 TMPRSS4 TMSB4Y TMTC4 TMX3 TNFAIP2 TNFRSF10A TNFRSF10D TNFRSF9 TNFSF9 TNNT1 TNS1 TOMM5 TOMM6 TOR1A TOR2A TP53INP2 TPCN1 TPD52 TPD52L2 TPX2 TRAK1 TRAPPC12 TRIB1 TRIM35 TRIM55 TRIP6 TRMT10A TRO TRPM2 TRPT1 TSEN2 TSG101 TSPAN12 TSPAN2 TSPAN9 TTC14 TTC22 TTC23 TTC31 TTC39C TUBA4A TXNL1 TZMP1 UACA UBA2 UBE2D2 UBE2D3 UBE2E1 UBE2G2 UBE2H UBQLN2 UBXN2A UCHL3 UGGT2 UNC119 UNC13D UQCR11 UQCRH UQCRHL URB2 USO1 USP10 USP20 USP30 USP45 USP46 USP49 USP5 UVRAG VARS1 VASP VCF1 VCP VDAC1 VEGFC VEZT VIRMA VPS37B VSIR VWA8 WASHC2A WDR47 WDR82 WDR91 WIZ WNT7B WNT9A WRNIP1 XBP1 XKR6 XPR1 XYLT2 YARS1 YIF1A YIPF6 YOD1 YWHAE ZBED11 ZBED6 ZC3H3 ZC3H7A ZC3HAV1 ZCCHC3 ZDHHC16 ZDHHC23 ZFTA ZIK1 ZMAT2 ZMYM2 ZMYM3 ZMYM4 ZNF10 ZNF100 ZNF107 ZNF117 ZNF133 ZNF142 ZNF143 ZNF16 ZNF165 ZNF169 ZNF264 ZNF277 ZNF32 ZNF337 ZNF446 ZNF500 ZNF516 ZNF528 ZNF558 ZNF561 ZNF564 ZNF567 ZNF569 ZNF574 ZNF597 ZNF620 ZNF625 ZNF653 ZNF66 ZNF688 ZNF699 ZNF749 ZNF75D ZNF785 ZNF793 ZNF800 ZNF852 ZNF853 ZRSR2 ZSCAN2 ZSCAN23 ZZEF1
Column: 12967_2024_5575_MOESM1_ESM.xlsx-NS-POD2-NS-POD2_UPREGULATED

Paper: PMC11323595 (part 1 of 2)
